Paper: PMC6049857
Source: Rummagene, which extracts columns of genes from supplementary tables. Genes are given as human symbols even where the study used another organism, and not in the table's order.

Column: oncotarget-09-29715.nxml--Antigen
Caption: infiltrates in paraffin-embedded, formalin-fixed tissue samples have been published previously [4, 22, 23]. Table **5**  Antibodies used for immunostainingangiopoetin-1angiopoetin-2CD14CD31CD68CD163TIE2
Genes (5): CD14, CD163, CD68, PECAM1, TEK
